Paper: PMC8477661
Source: Rummagene, which extracts columns of genes from supplementary tables. Genes are given as human symbols even where the study used another organism, and not in the table's order.

Column: Table_4.docx-0-Gene_names
Caption: and, therefore, feasible for further analysis (Figure 3). 330 phosphosites were significantly regulated after **4**  Click here for additional data file
Genes (31): ABLIM1, AHNAK, ARFGEF2, CFL1, CNOT12, DBN1, DSP, EEF2, EGLN1, EPS15, EPS8L2, GORASP2, HNRNPK, JUN, LIMA1, LMO7, MAP2K1, MARCKS, PEA15, RANBP1, RRAGC, SERBP1, SPAG9, SRRM2, SSR3, STK10, SYNPO, USP5, WASL, WDR44, YY1

Column: Table_3.docx-0-Gene_name
Caption: the control. The top 20 significant regulated phosphosites of each condition are shown in **Supplementary Tables 3**  Click here for additional data file
Genes (32): AHNAK, ANP32B, BAG3, CAP1, CTTN, DSP, EPS8L2, G3BP1, GLYR1, HNRNPD, HUWE1, KNOP1, LMO7, MDC1, NUCKS1, PALLD, PRP4K, PTK2, RBBP6, RBM15, SORBS3, SRRM1, SRRM2, SRSF4, SSR3, SUN2, TLE3, TLN2, TRA2B, WASL, WDR44, ZC3H18
